Paper: PMC10979865 (part 3 of 3)
Gene lists read by software from the paper's tables and supplementary files (Rummagene). Names were converted to human gene symbols, whatever the organism studied; row order is not kept.

Column: media-1.xlsx-3d-Unnamed_2
Genes (1338): PLIN1 CACNA1E IL20RA MYZAP DOK3 HERC2 VPS13A MTUS2 CHM PPP6R3 CDHR1 TOGARAM1 SEC24B HLTF LEO1 COL3A1 MAP1B HNF4A FAM131C VWC2 USP54 PCDH9 RESF1 APEH CSRP1 TRMT6 DTX3L NFKBIZ TAF6 PPRC1 CCDC9 TJP1 GJA3 CREB5 TPPP2 FAM184A CTAGE15 SYT3 BICRA KIF5A TLE3 USP9X POTEA PDLIM4 SH2D4A HSF5 MAP2K1 KIAA1549 LPA CENPF CABIN1 SENP7 PRKDC ATXN7L1 DSCAM DTNA ALDH4A1 GSDMA CUX1 CEP95 EIF4B TBC1D14 EIF1AD AKAP11 SCAF4 YEATS2 FCRL6 WBP11 FAM161B DNM1 CCDC88A MAK MAP4 DZIP3 FAM222B NUP98 CFDP1 PTPRH ZNF280D ANK2 DMRTA1 CRADD RPRD2 GPR152 DDI2 CCDC136 WDFY4 PLEKHA7 ANKHD1 ZNF554 SPATA31F1 SF1 SCART1 ELOA NBPF9 RBCK1 ZNF865 SCN2A ZNF8 IQGAP2 CAPS2 BRSK1 TIAM1 ZSWIM8 LRRC37A2 PRDM2 MS4A10 GATM UNC13B ZNF507 OSBPL6 CLMN KIF16B ARHGEF35 ZNF711 CDC40 ABI3 CEP68 RPA2 OVOL2 YME1L1 C2CD2 MTMR1 GPS1 ZZZ3 FAM168A GIT1 FAT1 NALCN TRMT1 AGFG1 FLNA TFE3 CAMSAP2 KIFAP3 MEF2C SP110 NANOS3 ACACA SLC39A10 CCN1 STYXL2 SYNPO PHF3 ERRFI1 NOTCH4 NEK4 KALRN KIF17 NBPF6 NCOA1 HBS1L RASSF9 TECPR1 A1BG FAM90A1 NBPF11 CD44 IRF2BP2 HS1BP3 MYT1 PCDH12 NBPF20 GLI2 TNIP3 CBLB RBBP4 HOXB3 DHX8 AKAP8L ADAR ATF6B ZC3H12B FCGBP R3HCC1L ZNF608 BRD10 LAMC2 DLGAP1 PKP4 CRKL SPATA31D1 KIAA0513 MIER2 LAMB4 PTPRD ADAMTS5 PCNX4 RANBP2 DCLK2 GAB3 SASH1 SAMD7 BRWD1 SUPT20H BAZ1A SPESP1 CDKL3 FRMD4A MARCHF3 HMCN1 GOLGA2 PCLO USP37 EPHA2 LIAT1 UTP15 NOTCH1 TCF20 C4orf54 ZNF462 SAP30BP TP53BP2 MRM3 C6orf132 MYH13 PDE1A CTU2 CREB3L1 COLEC12 GEMIN5 POLR3E SCUBE3 OMA1 DSG1 U2SURP ZNF143 COL11A2 MAML1 CTR9 PAG1 POU2F3 TMC4 MICAL1 SLC4A1AP ACTN4 ZNF28 CNGB1 HDAC11 CRX TMX3 NFIC MYBPC1 WNT11 ARHGAP21 NEK1 SPDYE13 PLEKHG6 L3MBTL2 STIP1 ZNF415 DUSP7 KIF1A NOTCH2 KLC3 MAP10 IFT54 NFRKB ZNF638 ZNF160 AMER1 RBM24 PLEKHM1 CDH2 ARHGEF11 BCL2L14 SGIP1 TRIB1 DST AVL9 NRIP1 CSF1R ZHX1 ZNF229 SP100 KRT71 CLIP1 BRD8 PALLD PRMT5 RAG1 TTLL2 MUC19 CHFR FRMD5 RIC1 ISG20L2 PCDHAC2 COBL FOXJ1 PARP4 FLNC COL1A1 HCN1 FRY NCOA6 CPSF1 ERBB3 STARD9 LRP2 SPECC1L GRIN3A PALM3 DRC5 SPAG9 HELZ MKRN3 ABRA RNF126 PAN3 STOX1 AGRN BNC2 LMTK2 FRAS1 TDRD5 PMS1 IGFN1 SETD2 HNRNPK NPAS3 OR1D4 NECAP1 ABCA4 CBX1 GREB1L WDR90 COLEC11 TAP2 CSTPP1 VAV2 ARK2N STIL FZR1 CPAMD8 TLE2 ANKRD26 MPHOSPH9 NCOR2 BICD2 MUC6 CDK12 SNRPN LDLR GTF2E1 AURKA ANKRD13C PDPN PCDHGA2 ELF4 NSD3 MYRF MAZ GAB4 HNRNPF CABLES2 SLC38A10 PCM1 PTPRB KIAA1755 CAST KIF19 LDLRAD4 SUCLG1 RTL10 TXLNB MAGI1 C11orf42 CHD8 ULK1 ZCCHC14 COMP BOC GMEB1 F13B THUMPD1 AKAP9 POF1B LAMA3 RHBDL1 MUC3A MED1 FBXO40 STAT4 LDB3 CASP10 PRRC2A MIDEAS GATA2 NDRG4 IFT43 DLX6 UBR4 ANKLE2 ZMYND8 KANSL3 PIK3R1 FGD6 GATA5 UHRF1 CSPG5 TAMM41 GGA3 TSHZ2 ARRDC1 SCRN1 NCOA2 TFEB FAM90A23 BRD1 RYR1 PHC2 PCDHA10 IRAG1 PLXNA2 MRPS2 SPOCK2 ATXN1L SYNJ1 DENND1A ADGRG4 NHSL1 ZNF106 CALCOCO2 FAM168B FAM135B SPEG EID1 FGD5 AGBL3 GOLGA5 ZNF70 VIL1 RNF167 C1orf116 ANO6 PTPRJ SCG3 HNF1B SLC35G3 MEGF10 KHSRP IKZF3 POGZ GOLIM4 FAM117A UNK COL22A1 TSC2 TCEAL1 GPR50 MBD1 ZCCHC2 CIMIP1 CATSPER2 DNAH14 DGKZ RGS7BP IKZF1 CD177 DEPDC5 ATAD5 CREBBP CLSTN1 IP6K3 ASB5 IFIT3 BCOR KAT7 DSCAML1 MIB1 PDZK1 LSM14B IFT57 SLC8A1 ARHGEF26 MYH4 MKI67 ARAP1 TRAK2 ADGRE1 CNNM3 N4BP2L2 GADL1 ADAM29 FOS LMTK1 OPRD1 ABCB5 SS18L1 ACLY NFAT5 NUP214 TNS2 OR13J1 SHF MICAL3 COL12A1 EPAS1 CDCA7L LRP12 TEX15 NPAT KLK2 MAST2 ATP11C PAPOLB LMOD1 ZC3H11B ZNF541 PTPRT AFTPH PRDM10 PCP2 FASTK MST1R PDCD6IP FANCM USP5 FBXL5 SGSM1 CTNNB1 LYPD5 TSSC4 NLRP5 P4HA2 EIF2AK1 ANO3 ACSL1 PCDHGB4 ZFP69 ELL3 PAX8 LIMA1 NAV1 NBPF1 CNOT4 TMED8 JADE1 MIA2 RAB11FIP3 NALF1 FGFR1 RYR3 DCAF17 GABBR1 CEP295 MAP7 SPATA31A6 HCFC1 SRGAP2 TCERG1 TDRD12 KRTAP16-1 MTHFD2 BICRAL ZFYVE9 RBM20 NUMA1 L3MBTL3 GPR119 MTMR3 MS4A14 PRR12 PAPOLA ANKRD11 POM121C HBP1 LRCH3 APAF1 USP6NL INTS6 ANKRD17 DCDC2 OBSCN ITPRID1 CASP8AP2 RBM11 ADGRB1 PCDH19 UBAP1 DDIAS LINS1 TTBK1 CNST MFF PELP1 CCDC63 VGLL3 FAM124B TRIM45 PCDHGA12 WNK1 CALD1 HOXA7 TUFT1 SMCP CHD6 NCOA3 CIROP MEX3B CUL3 SELP CASZ1 HNRNPH3 TCOF1 ADAMTS12 EMSY CACNB4 F5 GLCCI1 CDH9 SDK1 PMS2 NEB PCDHGC5 PPM1B KRT33B PARD3 TDRP WNK2 TUBB3 TNFRSF11A SPART NFE2 SYT7 TOMM70 ATF7 FAM149B1 RIPK4 XIRP2 ALMS1 HIPK2 ING5 BMS1 ZNF423 DEMA1 YAP1 GBP3 PCDHAC1 SALL3 TMPO ZC3H14 VSX1 PRRX1 AMELX SETX SNCG MADD ARAP3 DSP TET2 CRB1 AKNA EFHB ANKS3 FOXK2 CCDC25 ANKS1B SF3B1 EXOC7 STIM1 MRPL16 FER HNF1A LZTS3 PHACTR2 SUGP2 CACNB2 FKBP3 SCTR PSD3 SOX6 ERCC6 CRELD2 RAVER2 TAF1 PPP1R13B CROCC RANBP10 NFX1 PARD3B PDGFRA OLIG2 CRAMP1 DLG3 RAP1GAP MUC16 OTP AZI2 PHC3 PEG3 POLR3C ATG2A GPR61 PGM3 TBL3 COL6A6 MARVELD2 FURIN NFIB RIMS2 RPGR COL9A2 ZNF234 MGA TRAPPC12 GJA8 DMRTA2 INO80E MCM3 MAMSTR MED12L SYNE1 FNDC1 MIA3 ELK1 PTPRC RBMS2 CELF3 UBE4B DBX1 MYOT PNKP DBF4B PTPN4 CASS4 SULT2B1 MUC5AC MAGEL2 NHSL3 PCDHGB6 CD163 EPC1 SYTL2 PIK3C3 NOS1AP NBPF14 BDP1 ZNF394 TBC1D5 POLG SRCAP KAT14 FBLN5 TASOR2 ZNF81 VSTM2B MASTL RBM6 MAGI2 CDH5 CDK5RAP2 AFF4 ANKRD12 COL7A1 FAT2 WT1 TERF2 GGA1 MYPN RIMBP3C CC2D2A SESN2 LIFR CRACR2A TAF4B JAZF1 B4GALT1 REXO1 CENPU CCNB1IP1 ZNRF2 EFTUD2 RPEL1 TSHZ1 TRIM9 FAM90A8 YIF1A DSC2 SMOX FAM47E ANAPC4 AHNAK CTDP1 SASS6 CCDC88C CUBN ATP7A NEK10 ACSM3 TONSL BRCA1 HROB MTFR1L LUZP1 ZFAT MTMR2 LILRB1 ZFYVE16 ABCG1 CDK5RAP1 PLXNB3 HMBOX1 SMG7 FAM90A22 HOXA11 WDR81 NRP2 LARP4 PRRC2B EIF2B3 RPGRIP1L SERTAD1 ABLIM1 THBS2 NFATC3 RAD51AP2 E2F8 RTEL1 LAX1 HECW2 ARHGAP20 PCYT1A STAT6 CAMK2B ERC2 PRMT3 CCT2 FAM217A DOCK4 SP3 ZMYM3 KDR NPHP1 FLNB HIPK4 TOX2 TNRC6C PTPN13 PTCH1 THSD7A SALL2 SPAG5 MMP16 EPHA1 OTOG NACA CDH3 REPS2 TAS1R3 GCC2 ZNF460 CRYAA MPDZ RUNX2 FSTL3 PCDH17 ONECUT1 KRT32 DLG1 YY2 PCDHA8 USP10 NBPF8 SPTA1 PAPLN DCUN1D4 LRBA CMYA5 KCMF1 CCNA2 LAMC3 MARK3 DVL2 COBLL1 LTBP3 MN1 TBX3 WDR62 ZBTB9 CCT5 TRAT1 HHEX NDUFAF7 PKD1L1 E2F5 ALPK2 ZGRF1 FBN2 PJA1 ADAMTS17 ARHGEF10 HECW1 PARM1 ZFP64 OXR1 ZNF469 MBD3L1 MAGEB18 KRT34 MRPL37 SHANK2 EFNB2 SSC5D ANKRD49 EVPL CT45A3 AK5 SORBS2 REPS1 PRLR DENND4C STOML2 PRPF40A UBXN8 USP35 ESS2 CACNA1G MDN1 MUC4 MAML3 TMOD2 FHIP2A FBLIM1 ITGB4 ABL2 ATXN2 NEDD4L RNF43 UTP14C NCAN COL11A1 HIVEP1 RTN4 HCLS1 ERICH3 SPATS2L SCAPER SPIB MED13L PTK2 SPEN MAP2 PTPRZ1 SRGAP1 ZNF253 LIG1 LZTS1 KANK4 KRT40 INSR TNFRSF1B SPRED1 ZBTB11 SCUBE2 SUGP1 RGS14 KIAA0319 CPEB1 INTS6L SALL1 SMNDC1 SEC16B TNC SIX2 BRCA2 ASXL1 ARHGAP11A DNAH2 FIP1L1 NRG1 SH3D19 NOL8 ACAT1 GTF3C1 STK11IP EIF4ENIF1 GAPVD1 MNMIP1 STRN4 OVGP1 AFF1 IL21R TTN MACF1 ERICH6B LIMCH1 DYDC2 DDX39B AHDC1 CAMSAP1 VLDLR CCSER1 PRMT7 ADGRL3 SCAF1 ZNF318 FHOD3 SYNJ2 CREB1 PTPRK REV1 TP63 TNRC6A ARHGAP27 KDM6A THBS1 SPP1 HUWE1 SAP130 PCDHGC4 DACH1 NOSIP KIF24 FHL3 ATF6 VTN MUC20 PRDM14 PRRC2C REM1 SLC4A3 SAMD11 OFD1 PBXIP1 KANK1 NAV2 NEUROD4 FAM90A18 ST8SIA4 DDX1 APP DNTTIP2 PAK5 CNPPD1 SCN5A EEA1 ANKRD62 TBC1D9 UTY TMEM72 SMTN CDCA7 FBN3 MCM3AP FYCO1 LRRC66 TAB2 PIR PRG4 OMG SRF SLC22A7 FAT3 NUP210 RUNX1 PCNX3 GOLGA3 RBBP8NL ICE1 LDAF1 C6orf136 EEF1D GDAP1L1 ARHGAP33 USF3 LRFN5 AP2A2 NCKAP5 BAIAP2 ABLIM3 IQCN UNC79 STAB2 GRIA2 BFSP1 INTS1 COL4A5 CDKN2AIP SORBS1 MTMR4 RC3H1 DLC1 FOXP4 FYB1 SPATC1 CDH19 MEGF8 FAM13A DIP2A ITSN1 WASHC2C TNN NID2 ZNF831 KIAA1958 CCDC33 UTRN TRRAP NYAP2 BOD1L1 GPR142 GLIS3 NCK1 KIF9 USP42 AFAP1L1 MAPK13 SRCIN1 ZFYVE27 NR4A1 PFAS REEP3 ZNF212 ZBTB1 OSCAR SMARCAD1 CBARP CPNE5 DYRK1A NFKB1 EYA3 RNGTT VPS37A ZFP1 ZNF398 ZBTB4 ARHGAP17 THBS3 SNTG1 PLEKHA4 EDA2R SSH1 MDC1 WWP1 SCARA3 SVIL APBB2 SENP2 CEP85L NSD1 EYA4 SLC60A2 NBN ABCB1 KMT2C U2AF1L4 GP1BA ERICH1 NEO1 ACMSD CAT ANK3 VARS2 RFX7 TSC22D1 RBMS3 ZKSCAN1 GLS PPP1R3A RBM48 NHERF4 DCHS1 SPATA31C2 STARD3 CCDC15 MLIP PCNX2 NFE2L3 RNF19A RALGAPA2 PCIF1 TOGARAM2 GARNL3 C3orf18 SHROOM3 NDUFS1 DAZAP2 PLEKHG4 DLGAP4 LPP IGSF9 TNS1 MUC17 EGLN1 KIAA1671 SGO2 RBFOX1 NRCAM GOLGB1 FBXO7 NPHP4 PCF11 TCF12 ICE2 SH2B1 SLA2 PLCE1 PRDM1 TCF4 ATXN1 PASD1 TIA1 PTPN11 SIX4 NLRP7 SP2 NEBL BCL11B FAM193A TACC2 CEACAM6 KIAA1210 PWWP2B ZNF282 TCHHL1 SNRPB EDIL3 COPA C8orf34 GTF2H2 ZNF852 RUNX1T1 HERC4 BTN2A1 BAZ2B APH1A BSN SNED1 PPIP5K1 SHTN1 RSF1 ASXL2 NUCB1 WFDC2 KNL1 CARD11 LTBR KDM7A RBM39 SHBG BRINP3 LCOR BAHCC1 CNTLN MAP3K19 SNAI3 FCHSD1 PRDM11 LMX1A MYNN PCDHA7 PAWR MEF2A AFF2 ZNF626 NCOR1 LYSMD4 ZEB1 RIOK3 SDC1 E2F7 PRR14L CIMAP1A NAP1L1 RP1 CCDC18 PEX6 ADGRA1 IRF5 OSBPL3 HPS1 PGR CRYBG3 STK10 CENPC AXIN1 ZNF853 HHAT TTBK2 ZBTB41 SPTAN1 KCNH7 HSPA4 SLITRK5 MINDY4 PLB1 FOXO6 SLC9A1 GOLGA4 NYNRIN KRI1 UIMC1 PER2 BLK TENT2 HSFX1 RALGAPA1 MAP3K11 LAMTOR1 KCNQ2 ATN1 TTC33 RASEF GAB1 PRUNE2 SYNC INPP5J VCPIP1 ESCO2 PBRM1 USP8 CALU GRSF1 NBPF26 CHD7 FAM90A26 GIN1 HMCN2 COL5A1 MLH1 XRCC4 BANP AFG3L2 ZXDA DMP1 MUC12 IQCE NLRP13 ALS2 CACNA1C IRAG2 GPATCH2L CUX2 RABGAP1L SELE NBPF19

Column: media-1.xlsx-3e-Unnamed_2; media-1.xlsx-5-Unnamed_2
Genes (30): PCNX1 LMO7 USP5 CHEK1 CELF3 PVR ARHGAP32 TAF1 NBPF3 LTN1 DAZ2 TIAM2 PLAUR SS18L1 WRN TNS4 NBPF10 MYLK2 RAP1GAP2 NEUROG2 MAGEB10 SF1 ZNF687 STXBP5 IRS2 SAMD7 TBC1D10B TCF4 LRP1B DIP2A

Column: media-1.xlsx-4-Supplementary_Information_Table_4_Surface_protein_characterization
Genes (143): ARSB GPC2 SLC1A4 ITGA3 ICAM1 CALR CCRL2 THBD CD276 ABCG1 PDIA4 TFRC DPP4 SLC4A4 JAM2 GHR DSG2 DMD ITGA5 SEMA7A ITGAV ENG ITGA4 CD109 FGFR2 SDC4 PLXNB2 MCAM TGFBR2 SDC1 GPC1 SIRPA THY1 TFPI ANTXR1 FOLR1 ITGA1 PRNP MET ITGB5 GPC4 TGFBR3 ITGAL PDIA3 SCUBE3 GPC6 FCGRT SORL1 CSPG4 PTGFRN ADA CDH2 ACVR1B ADAM17 CD274 EGFR LRP4 PTPRK CD59 BMPR1A CD46 EPHA5 IGSF3 CD58 NPTN F3 CD200 SLC3A2 VEGFA TNFRSF10B ULBP2 NRCAM LMAN2 NOTCH1 ITGA2 NOTCH2 TPBG LRP6 PLAUR ITGB3 SFRP1 CD36 CLDND1 HLA-B IGF2R MPZL1 ALPP ENPEP ACE VCAM1 TYRO3 PVR BST2 PDGFC SMIM1 CD34 ITGA6 ROBO2 ACE2 HYAL2 ANXA4 AXL HM13 MICA FAS C1QBP PLA2R1 EFNA5 ANO6 TLR4 PTPRJ PLAT DCBLD2 ITGB1 LDLR TGFBR1 PXDN SDC2 CPM MASP1 PLXNB3 ERP29 SCARB1 EPHA2 SLC39A6 ROBO1 PROCR SORT1 ITGA7 HLA-E SEMA6D ATP6AP2 VASN CLCN3 CD55 ECE1 HLA-C APP CD151 L1CAM FZD1 VTCN1 ENPP1

Column: media-1.xlsx-4-Unnamed_1
Genes (27): PRND ITGB4 HPN RTN4RL1 CLU PLG DUOX2 NCAM1 HSPD1 PROM1 TF MSLN SCN5A RTN4R KCNH2 BMP2 MST1R SLITRK6 SLC2A4 AOC3 APOH GPC3 NRXN1 DIP2A NLGN3 NGFR SPN

Column: media-1.xlsx-4-Unnamed_2
Genes (72): TMEM123 ACKR3 SFRP4 ELANE FAP TNFRSF10A HLA-F LY75 SULF2 NT5E ERP44 LPAR1 HLA-A CD47 IL15RA TNFSF4 LIPG CD44 ADAM10 TNFRSF14 CD63 CD40 FZD4 LGALS3 FURIN SLC11A2 STX4 THBS1 F2R CLMP PDCD1LG2 CLEC14A PICALM MMP16 P4HB CXCL12 HSPA5 MME TMX3 HFE HMGB1 PLAU LMO7 LRRC8A SLC7A11 AAMP LRRC32 CA4 BACE1 CEACAM1 MICB ACVRL1 SPTB ITGB8 SLIT2 TEK CD14 SPARC AIMP1 ADAM15 MSN LRP2 CLIC4 BGN CXCR4 ITGA8 VAMP5 USP14 FGG ENO1 CDH5 CAPN5
